Paper: PMC10570527
Gene lists read by software from the paper's tables and supplementary files (Rummagene). Names were converted to human gene symbols, whatever the organism studied; row order is not kept.

Column: fphys-14-1190095.nxml--Exosome_EV_markers
Caption: impact of exercise-derived exosomes in human, animal, and cell culture subjects are summarized in **Table 4**  Characteristics of studies evaluating exosome/EV size and markers and exosome-carried cargos in response to exercise protocols in the meta-analysis/TSG101CD34CD41Alix、CD63 TSG101CD81CD63CD43Flot1
Genes (6): TSG101 ITGA2B CD81 SPN CD34 CD63
